Source: Rummagene, which extracts columns of genes from supplementary tables. Genes are given as human symbols even where the study used another organism, and not in the table's order.

Genes (16): CDH1, CHFR, COPS2, CPM, ESR1, HERC5, HOXA10, IGF1R, ITGB1, ITGB3BP, MED14, NCOA6, NR2F2, PAWR, SEMA3B, SLC7A8
Column: 12859_2019_2654_MOESM6_ESM.xlsx-cancer_modules_UCEC-Unnamed_22
Caption: lncRNAs, miRNAs and mRNAs, respectively. Meanwhile, the corresponding ratios in UCEC dataset are 1.4% (**6**)  Table S6. Known OV/UCEC-related lncRNAs/miRNAs/mRNAs and cancer-related lncRNAs/miRNAs/mRNAs in modules. (XLSX 52 kb)

Genes (10): ALOX5AP, RPL11, RPL3, RPS11, RPS16, RPS18, RPS5, RPS8, SRGN, TYROBP
Column: 12859_2019_Article_2654.nxml--Closeness
Caption: presented significantly higher degree, betweenness centrality, and closeness centrality than other nodes. The top **1**  The top 10 lncRNAs, miRNAs and mRNAs with the highest degree, closeness centrality, and betweenness centrality in OVNME5HIF3ATCF7L1LRRC6ACTG1PNISRPRRX2PTP4A3CTSDSNRPF

Genes (10): ACTG1, CTSD, DNAAF11, HIF3A, NR5A1, PNISR, PRRX2, PTP4A3, SNRPF, TCF7L1
Column: 12859_2019_Article_2654.nxml--Unnamed_6

Genes (10): ACTG1, CTSD, DNAAF11, HIF3A, NME5, PNISR, PRRX2, PTP4A3, SNRPF, TCF7L1
Column: 12859_2019_Article_2654.nxml--Unnamed_9

Genes (80): ADCK5, ADGRB1, AQP5, ATP6V1B1, BARX2, BCAT1, BNC1, C20orf204, CALML5, CAMK2N1, CLPSL1, COX6C, COXFA4L2, CRABP1, CRABP2, CYC1, DGAT1, DMBT1, EEF1D, EXOSC4, FBXL6, GJA5, GPAA1, GRINA, HP, JRK, KLK6, KRT14, KRT18, KRT19, KRT6A, LEMD1, LY6E, LY6G6C, LYPD6B, MAF1, MAL2, MAPK15, MROH6, MT1G, NAPRT, NDRG1, NDUFB9, NR2E3, NRBP2, NXPH4, OPLAH, PABPC1, PAEP, PIK3R3, PLAT, PROM2, PSCA, PTK2, PYCR3, RECQL4, RHPN1, RPL8, S100A14, S100A7, S100A8, S100A9, SAA1, SACK1A, SACK1H, SLC2A1, SLC33A2, SLC39A4, SNCG, SST, TFAP2A, TFAP2C, THEM6, THSD4, TIGD5, TMEM100, TOP1MT, TRIM29, TSNARE1, YTHDF3
Column: 12859_2019_2654_MOESM2_ESM.xlsx-module_OV-Module_5
Caption: by integrating multiple heterogeneous data sources, and obtained 70 modules for OV/UCEC (Additional file **2**)  Table S1. The list of all the identified modules that involving lncRNAs, miRNAs and mRNAs. (XLSX 248 kb)

Genes (75): ADRA2C, ALDH3B2, ANKRD65, ANPEP, BBOX1, BRD3OS, C3, C4A, CADM3, CD74, CD82, CHI3L1, CHST1, CLU, CP, CTSB, CXCL17, CYP4X1, DEFB1, DHCR24, ENTPD2, EPHB6, EVA1C, FAT2, FBXO32, FGFRL1, FMO2, FOXQ1, FUT2, GALNT14, GLYATL2, GPT, HP, HTR3A, IFITM1, ITGB4, KCNN4, KIAA0040, KLK5, LCN2, LY6E, MLPH, MMP7, NBPF1, NNMT, OXGR1, PAEP, PDZK1IP1, PLAAT4, PLEKHS1, PROM2, PTGER2, PTGS1, RAB25, RARRES1, RASSF5, RUNX3, SAA1, SCARA3, SERINC2, SERPINA5, SERPINE2, SLC34A2, SLPI, SMARCA2, SMARCD3, SOX9, SPINT1, STAC2, STEAP3, SUSD2, TMEM120A, TMOD1, VWA1, WFDC2
Column: 12859_2019_2654_MOESM2_ESM.xlsx-module_OV-Module_8

Genes (72): ANKRD30BL, BASP1, BTF3, CAPNS1, CCNG1, CHCHD10, CLIP3, COMMD6, COX6B1, COX7C, COXFA4L2, CXCL14, DCN, DMKN, ENO1, FABP3, FST, FXYD5, FXYD7, H1-3, H1-4, H1-5, H2AC13, H2AC20, H3C2, H4C3, H4C4, HIGD2A, HINT1, LAMB3, LTBP4, MSLN, MUC1, NPM1, NSA2, PALM, PEBP1, PLP2, PSENEN, PTGDS, PTN, RACK1, RPL11, RPL15, RPL24, RPL26, RPL34, RPL35A, RPL37, RPL37A, RPL38, RPL39, RPLP2, RPS11, RPS16, RPS20, RPS21, RPS23, RPS24, RPS6, S100A10, S100A4, S100A6, SLPI, SRP9, TBCB, TMSB10, TPT1, UPK3B, UQCRH, VIM, WFDC2
Column: 12859_2019_2654_MOESM2_ESM.xlsx-module_OV-Module_14

Genes (83): ALDH1A1, ALKAL2, APOD, ARX, BAMBI, C1QTNF1, C7, CD22, CDH11, CDH3, CDHR1, CLDN11, CNTN1, COL1A2, COL2A1, COL6A3, COLEC11, CREB3L1, CST1, CYP11A1, CYP17A1, DCN, DHRS2, DIRAS3, DKK3, DLK1, EDN3, EMILIN1, ENC1, FILIP1L, FNDC1, FOXL2, GASK1B, GATA4, GATM, GREB1, GSTA1, HOPX, HTRA1, IGFBP4, IGFBP5, INHA, INHBB, ISLR, KCNIP1, KIZ, KLHDC8A, LAMP5, MAL2, MAOB, NDN, NR5A1, NRXN2, P3H2, PCSK6, PDGFRA, PGM5, PKDCC, PROK1, PRRT1, RASL11B, SCGB3A1, SFRP4, SMOC2, SPRR2F, SRPX2, SRSF8, ST3GAL4, STAR, SULF2, TCF21, TESC, TIMP1, TIMP2, TRABD2A, TSPAN5, TSPAN8, UBXN8, UPK1B, VSTM4, WIPF3, WNT5A, ZIM2
Column: 12859_2019_2654_MOESM2_ESM.xlsx-module_OV-Module_15

Genes (85): ANKRD65, BOP1, C20orf204, C8orf33, C8orf82, CAPS, CDC42EP1, CKB, CMTM7, COMT, CPSF1, CTXN1, CYC1, CYP4B1, DGAT1, EEF1D, EPPK1, EXOSC4, EYA2, FBXO32, FLNA, GATA6, GFUS, GLI4, GPAA1, GRINA, GSN, HSF1, HSPB6, INHBB, JRK, KIFC2, KLK7, KLK8, LGALS1, LIMK2, LY6E, MAF1, MAL2, MAPK15, MROH1, MROH6, MXRA8, MYL9, NAPRT, NDRG1, NDUFB9, NRBP2, OPLAH, PIK3IP1, PLEC, PPP1R16A, PTGDS, PTP4A3, PUF60, PYCR3, RAP1GAP, RECQL4, RPL8, SACK1H, SCRIB, SHARPIN, SLC38A3, SLC39A4, SLC45A4, SLC52A2, SOX18, SQLE, SUSD2, SYNDIG1, TAGLN, THEM6, TIGD5, TOP1MT, TSNARE1, TUG1, VPS28, VWA1, YTHDF3, ZC3H3, ZFP41, ZFTRAF1, ZNF16, ZNF517, ZNF707
Column: 12859_2019_2654_MOESM2_ESM.xlsx-module_OV-Module_22

Genes (110): ADAM8, ADM, AIF1, ALOX5AP, AQP5, BCL2A1, C1QA, C1QB, C1QC, CCL13, CCL18, CCL2, CCL20, CCL4, CCL5, CD14, CD163, CD1A, CD44, CD53, CD68, CD74, COL1A1, COL6A1, COL6A2, COXFA4L3, CSF1R, CTHRC1, CTSK, CXCL1, CXCL8, EGLN3, EMP3, FCER1G, FCGR2A, FGR, FN1, FPR1, GNA15, GNLY, GZMB, H2BC12, HCK, HLA-DPA1, HLA-DPB1, HLA-DQA1, HLA-DQB1, HLA-DQB2, HLA-DRA, HLA-DRB5, ICAM1, IL2RG, IL32, IL4I1, IL7R, ITGB2, KRT17, LAIR1, LAPTM5, LCN2, LGALS1, LILRB4, LST1, LTB, LYZ, MAL2, MARCO, MMP1, MMP11, MMP12, MMP9, MS4A6A, NBPF1, NCF2, NKG7, NNMT, NPTX2, PI3, PIK3R6, PLAU, PLAUR, POSTN, PPP1R9B, RGS1, S100A2, S100A8, S100A9, S100B, SERPINA1, SLAMF8, SLC16A3, SLC2A3, SLPI, SOD2, SPI1, SPP1, SRGN, TGFBI, TGM2, TMEM120A, TMEM176A, TMEM176B, TNC, TNF, TNFAIP2, TREM1, TYMP, TYROBP, VIM, VSIG4
Column: 12859_2019_2654_MOESM2_ESM.xlsx-module_OV-Module_23

Genes (99): ADCYAP1R1, AKAP14, ALPG, ALPL, ALPP, AQP3, ARHGAP26, ARMC3, BNIPL, C7orf57, CAPS, CAPSL, CCDC78, CCNA1, CCNO, CDC20B, CDHR3, CDHR4, CDKN1A, CFAP100, CFAP126, CFAP141, CFAP144, CFAP206, CFAP263, CFAP276, CFAP45, CFAP73, CFAP77, CFAP90, CIMAP3, CIMIP1, CIMIP2B, CKB, CLXN, CYP4B1, DNAAF3, DNAI1, DNAI7, DNAJB13, DNALI1, DRC1, DRC2, ELAPOR1, ENKUR, EPB41L2, EYA2, FABP6, FAM216B, FAM81B, FOXJ1, GMNC, GREB1, HOXC4, LDLRAD1, LPAR3, LRRC10B, LRRC46, MAPK15, MLPH, MORN5, MS4A8, MYB, MYCL, ODAD1, OPLAH, OVGP1, PEG10, PRR29, PTN, RBM24, ROPN1L, RSPH1, RSPH4A, SAXO4, SCAMP1, SCGB1D2, SCGB2A1, SEC22B, SPATA18, SPDEF, SPEF1, SPMIP6, SPON1, SRD5A2, SYBU, TEKT1, TEKT2, TMEM132C, TMEM190, TOX, TPPP3, TUBA4B, UBXN10, UNC5A, USP53, VTCN1, WDR38, ZMYND10
Column: 12859_2019_2654_MOESM2_ESM.xlsx-module_OV-Module_24

Genes (133): ADA2, ADAP2, ADORA3, AIF1, ALDH3B1, ALOX5, ALOX5AP, AOAH, APBB1IP, APOC1, APOE, BIN2, C1QA, C1QB, C1QC, C3AR1, C5AR1, CCR1, CD14, CD163, CD37, CD4, CD53, CD68, CD74, CD86, CSF1R, CTSS, CX3CR1, CXCL9, CYBB, CYTH4, EVI2B, F13A1, FCER1G, FCGBP, FCGR2A, FCGR2B, FCGR3A, FERMT3, FGL2, FOLR2, FPR1, FPR3, FYB1, GAL3ST4, GGTA1, GIMAP4, GPNMB, GPR183, GPR34, GPX3, HAVCR2, HCK, HCLS1, HLA-DMB, HLA-DOA, HLA-DPA1, HLA-DPB1, HLA-DQA1, HLA-DQA2, HLA-DQB1, HLA-DQB2, HLA-DRA, HLA-DRB1, HLA-DRB5, HMOX1, IGSF6, IL10RA, IL1B, INPP5D, IRF8, ITGAL, ITGAX, ITGB2, LAIR1, LAPTM5, LAT2, LCP2, LHFPL2, LILRB4, LPAR5, LRRC25, LSP1, LYZ, MAL2, MNDA, MPEG1, MS4A4A, MS4A6A, MS4A7, MSR1, MYO1F, NBPF8, NCF2, NCKAP1L, OLR1, OPLAH, PIK3R6, PLD4, PLEK, POLDIP2, PTPRC, RNASE1, RNASE6, SAMSN1, SASH3, SEC22B, SELENOP, SELPLG, SERPINA1, SIGLEC1, SIGLEC10, SIRPA, SLA, SLAMF8, SLC7A7, SLCO2B1, SPI1, SPP1, SRGAP2B, SRGN, STAB1, TBXAS1, TGFBI, TMEM176B, TNFRSF1B, TREM2, TYROBP, VPS11, VSIG4, YTHDF3, ZFP92
Column: 12859_2019_2654_MOESM2_ESM.xlsx-module_OV-Module_35

Genes (87): AGR3, AKAP14, ALDH3B1, ANKRD45, ARMC3, BRD3OS, C7orf57, CABCOCO1, CAPS, CAPSL, CCDC40, CCDC74A, CCDC74B, CCNO, CDC20B, CDHR4, CETN2, CFAP100, CFAP126, CFAP141, CFAP144, CFAP157, CFAP206, CFAP276, CFAP300, CFAP45, CFAP73, CFAP77, CFAP90, CFAP95, CIMAP3, CIMIP1, CIMIP2B, CLXN, CRABP1, DNAAF11, DNAI1, DNAI7, DNALI1, DRC1, DRC2, DYDC2, DYNLT2B, ENKUR, FAM81B, FANK1, FOXJ1, GPR162, IFT22, KIF9, LRRC10B, LRRC23, LRRC46, MAP6, MAPK15, MORN2, MORN5, MS4A8, NME5, ODAD1, OSCP1, PCSK1N, PIERCE1, PRR29, RAB36, RIBC1, RIBC2, ROPN1L, RSPH1, RSPH4A, SAXO4, SMIM26, SPACA9, SPAG8, SPATA18, SPEF1, SPMIP6, TCTN1, TEKT1, TEKT2, TMEM190, TPPP3, TSPAN1, TUBA4B, VWA3A, WDR38, ZMYND10
Column: 12859_2019_2654_MOESM2_ESM.xlsx-module_OV-Module_36

Genes (100): APOL6, B2M, BATF2, BST2, CCL8, CDKN2A, CMPK2, CXCL10, CXCL11, DDX60, DHX58, DTX3L, EIF2AK2, EPSTI1, ETV7, FBXO6, GBP1, GBP4, GBP5, HERC5, HERC6, HLA-A, HLA-B, HLA-C, HLA-F, HSH2D, IDO1, IFI16, IFI27, IFI35, IFI44, IFI44L, IFI6, IFIH1, IFIT1, IFIT2, IFIT3, IFIT5, IFITM1, IFITM3, IRF7, ISG15, ISG20, LAG3, LAMP3, LAP3, LGALS3BP, LGALS9, LY6E, MAL2, MX1, MX2, NEURL3, NLRC5, NMI, NT5C3A, OAS1, OAS2, OAS3, OASL, OPLAH, PARP10, PARP12, PARP14, PARP9, PLAAT2, PLAAT4, PLSCR1, PSMB8, PSMB9, RECQL4, RIGI, RNF213, RSAD2, RTP4, SAMD9, SAMD9L, SAMHD1, SECTM1, SHFL, SHISA5, SLC15A3, SP100, SP110, STAT1, TAP1, TAP2, TNFSF10, TNFSF13B, TRANK1, TRIM14, TRIM21, TRIM22, TUG1, TZMP1, UBA7, UBE2L6, USP18, XAF1, ZNFX1
Column: 12859_2019_2654_MOESM2_ESM.xlsx-module_OV-Module_39

Genes (87): AHDC1, APOA1, BIN1, BST2, BTNL9, CCDC3, CCNA1, CDKN1C, CLU, CORO2B, CPLX2, CPXM1, CRABP2, CRTAC1, CRYAB, CST1, CST5, CTSD, CTTNBP2, DAPL1, DES, DGKG, DOK5, ECRG4, ENO1, ESPN, FAM43A, FHL1, FOLR1, FOXO6, FXYD7, GAL3ST3, GLDC, HOXC4, HTR3A, IFI27, IFI6, IFITM1, IFITM3, IGF2, IGFBP2, IGFBP5, KIF1A, KLK7, LCN1, LRRTM1, MAL, MLXIPL, MSLN, MYRF, OBP2A, OBP2B, PAEP, PALM3, PAX8, PCP4, PHOSPHO1, PHOX2A, PLAAT4, PLEKHB1, PNOC, PRAME, PRSS33, PTGDS, PVALB, RAPGEF3, REC8, RNF212, SACK1A, SAMD11, SCNN1D, SDC3, SELENBP1, SERPINA5, SLC44A2, SLC6A12, SNCG, SPOCK2, SST, SYNDIG1, TGM1, THRSP, THY1, TUBB4A, UPK3B, WT1, ZBED2
Column: 12859_2019_2654_MOESM2_ESM.xlsx-module_OV-Module_40

Genes (98): ADGRG1, ALDH3B1, ATF3, ATP6V1B1, B3GNT3, BCAM, C1orf116, C3, CCN1, CCN2, CD74, CLDN16, CLDN3, CLDN4, CLU, CP, CXCL17, CYP4B1, DAPL1, DEFB1, DOK5, DUSP1, EGR1, EHF, ETV4, EYA2, FAM107A, FAM20A, FOS, FOSB, GADD45A, GAS6, GBP3, GPX3, H1-2, H2AC6, H2BC12, H2BC21, H2BC5, H4C8, HBB, HID1, HLA-DMA, HLA-DOA, HLA-DPA1, HLA-DQB1, HLA-DRA, HLA-DRB5, IER2, INAVA, IRX3, JUN, JUNB, JUND, KIAA0040, KLK10, KLK11, KLK14, KLK5, KLK6, KLK7, KLK8, KRT14, LYPD2, MAL2, MSLN, MUC16, MYH14, NECTIN4, NR4A1, NTN4, OPLAH, PLEKHS1, POU2F3, PROM2, RAB25, RAPGEF3, S100A1, S100A6, SCARA3, SIK1, SLC34A2, SLC44A4, SOCS3, SOX9, SPON1, SRSF8, ST6GAL1, STING1, SUSD2, TACSTD2, TFAP2C, THSD4, TNFAIP2, TRIM29, WFDC2, XPR1, ZFP36
Column: 12859_2019_2654_MOESM2_ESM.xlsx-module_OV-Module_50

Genes (95): ADGRG2, ALDH3B1, ANOS1, ANXA1, ANXA2, ANXA9, ASS1, BHLHE41, BMP7, C1RL, C1S, C6orf15, CACNG4, CD109, CD9, CDC42EP1, CDH6, CHRDL1, CLDN1, CLIC5, CRABP2, CRB2, CTXN1, DDIT4L, DPYSL3, EMG1, FOLR3, FOXQ1, GAPDH, GRAMD2A, GRIK3, HP, HRCT1, IFITM1, KCNK15, KLK5, KLK6, KLK7, KLRG2, KRT23, KRT6A, KRT80, LIMK2, LY6G6C, MAL2, MFAP5, MFGE8, MLF2, MT1E, MT1F, MT1G, MT1H, MT1M, MT2A, NPR1, NT5E, OBP2A, OXTR, PDZK1IP1, PHLDA3, PI3, PIPOX, PLEKHB1, PNOC, PODXL, PPFIBP1, PTGDS, PTMS, RAB6B, RARRES1, RERG, RSPO1, S100A10, SCNN1A, SLC34A2, SLPI, SMARCD3, SNCG, SPOCK2, SPP1, SSPN, ST6GALNAC5, SUSD2, TAGLN, TGM1, TGM2, TMTC1, TNFRSF11B, TNNT1, TPI1, TRIM29, TUG1, UNC5B, VSTM2L, ZBED2
Column: 12859_2019_2654_MOESM2_ESM.xlsx-module_OV-Module_52

Genes (80): ALDOC, ALPG, ALPL, ALPP, AMN, ASF1B, BIK, BST2, C19orf53, CALHM2, CBLC, CC2D1A, CCNA1, CLEC11A, DCAF15, DDX39A, DMKN, DRD4, ECH1, ECSIT, EIF3K, EYA2, FABP3, FBL, FBXO2, FCHO1, FXYD1, FXYD3, FXYD4, FXYD5, GRIK5, HPD, HPN, HSH2D, HSPB6, ICAM1, IER2, IQCN, ISOC2, JUNB, KLK10, KLK11, KLK5, LSR, LTBP4, MAP4K1, MRPS12, MSLN, NDUFB7, NPW, NXNL2, PACSIN1, PALM3, PDCD5, PEPD, POLDIP2, POU2F3, PPP1R14A, PRSS21, PSMD8, PTGS1, RAD23A, RNASE1, RPS16, RSPO1, SARS2, SCG5, SCGB1D2, SHANK1, SLC1A5, SNCG, SPINT2, SUSD3, TECR, TMEM147, TMPRSS3, UPK3B, UQCRFS1, YJU2B, ZSWIM4
Column: 12859_2019_2654_MOESM2_ESM.xlsx-module_OV-Module_54

Genes (77): AFAP1L2, AJAP1, APLP2, APOA1, APP, ARL4C, BMP7, BMPR1B, BST2, C20orf204, CBS, CCDC146, CDH6, CLDN16, CLU, CMTM6, CRYAB, CTHRC1, CXCR4, CYYR1, DLGAP1, DMKN, EMX2, EPHA1, EYA4, FGF18, FOLR1, GPX3, HCAR1, HPN, IFI6, IFITM2, IGFBP2, KIAA0040, KLK11, KLK6, KLK7, LEMD1, LHX1, LY6E, LYPD1, LYPD6B, MAL2, MYO10, MYRF, NCAM1, PCP4, PDE9A, PITPNC1, PLAT, PNOC, PSAT1, RARRES2, S100A1, S100A16, SCARA3, SEC22B, SH3BP4, SLC22A23, SLC39A8, SLC6A13, SLPI, SPOCK2, SPRY1, ST6GALNAC2, TGFB2, TMEM221, TMOD1, TNNC1, TNNT2, TPM4, TSPAN12, UPK3B, VSIG2, WNT2, ZBED2, ZHX2
Column: 12859_2019_2654_MOESM2_ESM.xlsx-module_OV-Module_56

Genes (70): AKAP19, ALDH3B2, APOL1, AQP5, ASRGL1, C2CD4B, C3, C6orf15, CEACAM1, CLDN10, CPM, CRYAB, CWC15, CXCL17, CYP4B1, CYP4X1, DEFB1, DEPTOR, DHRS3, ELAPOR1, EPHX4, FOXC1, FXYD3, GPR15LG, GPR160, HTR3A, IL27RA, KRT23, LACTB2, LCN2, LDLR, LTF, MAL2, MALL, MMP7, MPZL2, MTLN, NCALD, NDP, NNMT, PALM3, PGM2L1, PITX1, PKHD1L1, PLAAT4, PLEKHS1, PRSS22, PSCA, QPCT, RAB3D, RHEX, RUNX3, SAA1, SCGB2A1, SCGB3A1, SECTM1, SERPINA1, SLC34A2, SLPI, SPDEF, SPINT2, SYBU, TMPRSS13, TMPRSS4, TSPAN12, TTC9, UCP2, VTCN1, WFDC2, ZNF443
Column: 12859_2019_2654_MOESM2_ESM.xlsx-module_OV-Module_58

Genes (91): ABO, ACKR3, ADAP1, AHNAK2, ALDH3B1, ALDH3B2, ALPP, ALS2CL, ATP6V1B1, AVPR2, B3GNT3, B3GNT7, BST2, CAPN5, CARD11, CCND1, CHST15, CLDN16, CLDN9, COL18A1, DEGS2, DNAJA4, EMX2, ESPN, FAM20C, FBLN2, FGF18, FOLR3, GDPD5, GJB3, GPR153, GPR20, GPRC5A, IGF2, IGFBP3, INHBB, IRF5, JRK, KIAA0040, KLK6, KRT4, L1CAM, LAD1, LCN12, LCN2, LHX1, LRG1, LRRTM1, LYNX1, LYPD2, MAB21L4, MAL, MAL2, MFGE8, MGAT3, MMP7, MROH6, MUC16, MUC20, MUC4, OPLAH, PHLDA3, PI3, PPP1R9B, PRRX2, PTK6, PTP4A3, PTPRU, SLC37A4, SLC6A12, SLCO3A1, STEAP3, STRA6, SUSD2, TGM1, TGM2, THEM6, TMEM120A, TMEM184A, TMPRSS4, TNNC1, TRIM29, TSPAN1, UNC13D, UPK2, VGLL1, VSTM2L, WNT10A, WNT11, WNT7A, WNT7B
Column: 12859_2019_2654_MOESM2_ESM.xlsx-module_OV-Module_59

Genes (93): ACKR1, ACTA2, ADH1B, AOX1, APOD, ATF3, BTG2, C11orf96, C7, CALB2, CAV1, CAV2, CAVIN1, CAVIN2, CCDC80, CCL2, CCL21, CCN1, CCN2, CCN5, CEBPD, CFD, CLDN11, CLDN5, CLEC3B, CNN1, COL14A1, CRYAB, CSDC2, CWC15, CXCL2, DCN, DES, DUSP1, EDN1, EFEMP1, EGR1, EGR2, EGR3, FABP4, FOS, FOSB, FXYD1, G0S2, GADD45B, GNG11, GYPC, HBA1, HBA2, HBB, HSPB6, ID1, ID3, IER2, IER3, IGFBP4, IGFBP5, IGFBP7, IL33, IL6, ITM2A, JUN, JUNB, KLF2, KLF4, KLF6, LMOD1, MFAP4, MGP, MYH11, NDN, NR2F1, NR4A1, OGN, PDK4, PLA2G2A, PODN, PPP1R15A, RBPMS, RGS2, RHOB, SERPINE1, SGK1, SMIM26, SOCS3, SOD3, SPARCL1, SRSF8, SYNE3, TAGLN, TNXB, UBXN8, ZFP36
Column: 12859_2019_2654_MOESM2_ESM.xlsx-module_OV-Module_62

Genes (106): APLP2, BRD3OS, BTF3, CCND1, CDC42EP5, CFAP68, CRYAB, CWC15, EBPL, EDF1, EEF1A1, EEF1B2, EEF1D, EEF2, EIF3E, FAU, FBL, GSTP1, IFITM3, IL18, IL32, IMPDH2, KRT18, KRT8, LDHA, MAL2, MFAP2, MYC, NOP53, PABPC1, PDLIM1, PDZK1IP1, PHYHD1, PNOC, RACK1, REC8, RPL10, RPL10A, RPL11, RPL12, RPL13, RPL13A, RPL14, RPL17, RPL18, RPL18A, RPL19, RPL23, RPL23A, RPL26, RPL27, RPL27A, RPL28, RPL29, RPL3, RPL30, RPL31, RPL32, RPL35, RPL35A, RPL36, RPL37, RPL37A, RPL38, RPL4, RPL5, RPL6, RPL7A, RPL8, RPL9, RPLP0, RPLP1, RPLP2, RPS10, RPS11, RPS12, RPS13, RPS15, RPS16, RPS18, RPS19, RPS2, RPS20, RPS23, RPS24, RPS25, RPS27, RPS29, RPS3, RPS3A, RPS5, RPS6, RPS8, RPS9, RPSA, SMIM26, SPOCK2, SRSF8, STARD10, TGM1, TGM2, TMEM123, TPT1, UCP2, VPS11, ZFTA
Column: 12859_2019_2654_MOESM2_ESM.xlsx-module_OV-Module_65

Genes (149): ACTA2, ACTG2, ADAM12, ADAMTS12, ADAMTS2, AEBP1, ANGPTL2, ANTXR1, ASPN, BGN, C1QTNF1, C1QTNF3, C1QTNF6, C5orf46, CALB2, CALD1, CAVIN1, CCDC80, CCL11, CCN1, CCN2, CCN4, CD248, CDH11, CILP, CILP2, CNN1, COL10A1, COL11A1, COL12A1, COL16A1, COL1A1, COL1A2, COL3A1, COL5A1, COL5A2, COL5A3, COL6A1, COL6A2, COL6A3, COL8A1, COLEC12, COMP, COPZ2, CREB3L1, CRISPLD2, CTHRC1, CTSK, CXCL12, CXCL14, DCN, DPT, ECM1, ECM2, EDIL3, EDNRA, ELN, EMILIN1, EPYC, FABP4, FAP, FBLN2, FBN1, FILIP1L, FN1, FNDC1, GASK1B, GJA1, GJB2, GLT8D2, GREM1, HOPX, HTRA1, HTRA3, IGFL2, INHBA, ISLR, ISM1, ITGA11, ITGBL1, KIF26B, LAMB1, LOX, LOXL1, LOXL2, LRRC15, LUM, MAL2, MEIS3, MFAP2, MFAP4, MFAP5, MMP11, MMP13, MMP14, MMP2, MOXD1, MSC, MXRA5, MXRA8, NBL1, NKD2, NNMT, NT5E, NTM, OLFML2B, OLFML3, OMD, PALLD, PCOLCE, PDGFRB, PDLIM3, PDPN, PLAU, PLPP4, PLVAP, PODN, PODNL1, POSTN, PRRX1, PTGIS, RAB31, RARRES2, RCN3, RGS16, SCG2, SDC1, SERPINE1, SERPINF1, SFRP2, SFRP4, SMOC2, SNAI2, SPARC, SPON2, SRPX2, SSC5D, SULF1, SULF2, TAGLN, THBS1, THBS2, THY1, TIMP2, TIMP3, TMEM158, TNFAIP6, VCAM1, VCAN
Column: 12859_2019_2654_MOESM2_ESM.xlsx-module_OV-Module_68

Genes (39): ACADVL, ACCS, B4GALNT3, C19orf18, CCDC78, CFAP144, CRACR2B, CYP2D6, DENND6B, DRC3, DRG2, DYNLRB2, ELAPOR1, ENOSF1, ENTPD2, ERMN, GOLGA8A, HOXB7, KRTCAP2, LIAT1, LRRC75B, MLPH, NENF, NME4, OVGP1, PCP2, PDIA3, PLA2G6, PPP1R1B, PRSS8, RHBDD3, RSRP1, SERF2, SH2B1, SRARP, SRPK3, TRPT1, ZMYND12, ZNF444
Column: 12859_2019_2654_MOESM2_ESM.xlsx-module_UCEC-Module_4

Genes (55): ACSS3, ATF7IP, AXL, BEX4, CALCOCO1, CCDC8, CHRDL1, CXCL12, DACT3, DOK5, EGR2, EML1, FAM110B, FBLN5, FXYD6, GAS1, HECA, ICAM2, KCTD15, KIDINS220, LANCL1, LMCD1, MAN1A1, MAPKAP1, MAVS, MFAP4, MFAP5, MMRN2, MRGPRF, MSRB3, NOTCH2, OGN, OLFM2, OSR2, PCSK1N, PLXDC2, PRMT6, PRNP, PTGIS, RBMXL1, RNF44, SFRP1, SIKE1, SLC6A9, SORBS1, SPARCL1, SRSF8, SYT11, TMEM200A, TRIM4, TSPYL4, TSPYL5, TWIST1, VCAN, ZFTA
Column: 12859_2019_2654_MOESM2_ESM.xlsx-module_UCEC-Module_5

Genes (119): ABCF1, AKIRIN1, ALDH1B1, APP, APPBP2, ARHGAP35, ASAP2, B4GALT5, BECN1, BRD4, CAPRIN1, CBLL1, CCT4, CDCA7L, CDCA8, CDV3, CNOT1, COA7, CSDE1, CSNK1A1, CTNNA1, CTNNB1, DCAF1, DCP1A, DDX23, DHX9, DNAJC14, DNAJC3, DPM1, DUSP16, DYNC1I2, DYNLL2, EIF2S1, EIF4H, ESYT1, FEM1B, FKBP1C, FOXM1, FXR2, G3BP2, GART, GCN1, GJA1, GLUD2, GLYR1, GNA11, GNAI3, GNL3L, GPSM2, HBP1, HMGCS1, HNRNPM, HUNK, HYOU1, IQGAP1, ITGB1, KCTD20, KIF1A, KIFBP, KPNA2, LANCL1, LRRC42, LRRN1, M6PR, MCM2, MMGT1, MUL1, NDST1, NFIC, NGRN, NIPA2, NOP9, OS9, PAIP2, PBRM1, PGAM1, PGK1, PIAS2, PIGS, PIP4K2C, PLBD2, PRIM1, PRKD3, PRR11, RALBP1, RBBP4, RBMXL1, RNF40, RNMT, SACK1D, SENP3, SF3A1, SLC25A5, SLC35E1, SLC39A6, SLC7A1, SNX19, SPAST, SRGAP2B, STAG1, TINF2, TM9SF2, TMEM184C, TMEM185B, TOX4, TRIM44, TUBA1B, UBFD1, UBN1, USP5, UTP25, VGLL4, XRCC5, XRN2, YIPF5, YLPM1, ZFP64, ZNF740, ZNF770
Column: 12859_2019_2654_MOESM2_ESM.xlsx-module_UCEC-Module_7

Genes (64): ACOT8, AKR7A2, ANAPC15, ANXA1, ATAD3A, B3GNT3, BCAR1, BLVRB, CCDC9, CD151, CDC42BPG, COPE, COX5B, CPTP, CYP4F11, DGAT1, EBP, EML2, ETHE1, EZR, FBF1, GALE, GALK1, GFER, GPRC5C, HES4, KIFC1, KLC3, MAPK3, MCM5, MPND, MROH6, MRPL2, MVP, MYH14, NAA10, NAA38, NDUFA13, NDUFA6, NDUFS7, NUDT22, PCYT2, PKP3, POLDIP2, POLE4, POLR3K, POLRMT, PRSS8, RAB17, RAB34, RECQL4, RHOD, RPUSD1, SAC3D1, SCYL1, SLC16A3, SLC8B1, SPINT2, STEAP3, TNK1, TPRN, TSPAN1, TSR3, VAMP8
Column: 12859_2019_2654_MOESM2_ESM.xlsx-module_UCEC-Module_9

Genes (102): AKAP14, AKAP19, APOBEC4, BMPR1B, C14orf132, C22orf15, C6, C6orf118, C7orf57, CABCOCO1, CAPSL, CATIP, CCDC40, CCDC74B, CCNA1, CDHR3, CEACAM21, CFAP100, CFAP107, CFAP141, CFAP144, CFAP161, CFAP251, CFAP263, CFAP276, CFAP43, CFAP45, CFAP53, CFAP65, CFAP73, CFAP77, CFAP90, CIBAR2, CIMAP3, CIMIP2B, CPM, CYB5D2, DNAAF11, DNAI1, DNAI2, DNAI3, DRC1, DRC2, DYDC2, DZIP1L, EFCAB10, ELP3, ENKUR, EYA2, FAM216B, FAM81B, FANK1, FHAD1, FOXJ1, FOXN4, GSTA3, HOATZ, HOXB3, HOXB4, IFT122, IFT46, IQCK, KCNE1, KIF19, LRRC18, LRRC46, MORN5, NEK11, NXNL2, ODAD1, PACRG, PBLD, PHYHIPL, PIGR, PKHD1L1, PPIL6, ROPN1L, RORC, RSPH14, SAXO4, SCNN1G, SERPINA1, SERPINA4, SERPINA6, SNTN, SPAG8, SPDEF, SPEF1, SPMIP6, STOML3, TCTN1, TPPP3, TSNAXIP1, TTC29, TTLL10, TUBA4B, VWA3A, VWA3B, WDR38, ZBBX, ZMYND12, ZNF474
Column: 12859_2019_2654_MOESM2_ESM.xlsx-module_UCEC-Module_15

Genes (64): ANKRD17, ARHGAP17, ARHGEF12, CAPN7, CDYL, CHD6, DCP1A, DDX21, DHX15, DSG2, EDEM3, EGLN1, ELF1, EPS15, ERBB4, FBXL3, FGFR1OP2, FOXO3, GPSM2, HEATR1, IARS1, IARS2, KIF5B, KLHL9, NBN, NRCAM, PARP4, PBRM1, PPP1R15B, PPP4R3B, PREPL, PRKAA1, PRRC1, QRICH1, RAB6A, RBM12, REPS1, RNF138, SCAF11, SLC25A24, SLC71A1, SMARCAD1, SRPK2, STRN3, TAF2, TFAM, TFB2M, TIAL1, TMED2, TMEM33, TPP2, TSLIG3B, UBE2A, UBLCP1, UBTD2, UBXN2B, WDR26, YEATS4, YWHAQ, ZBTB1, ZNF24, ZNF644, ZNF664, ZNF770
Column: 12859_2019_2654_MOESM2_ESM.xlsx-module_UCEC-Module_16

Genes (49): ABCE1, ACAP2, ACTR6, ASAP1, ASB8, BLOC1S6, CACUL1, CCNT2, CDCA7, CEP83, CLINT1, CNOT8, DAAM1, DCUN1D4, DDX6, FOXO3, GNS, GOLGA4, GTF2A1, IPO8, JKAMP, MED13L, MED14, MICU2, MIS12, MTDH, NBN, NPEPPS, NUP160, PKN2, POGLUT3, PPIG, PRKAA1, RIMOC1, SLC35A3, SPAST, TASOR2, TCEA1, THOC2, TMED5, TMEM209, TMEM263, TMEM33, TTC19, USO1, VEZT, WWP1, ZBTB44, ZNF33A
Column: 12859_2019_2654_MOESM2_ESM.xlsx-module_UCEC-Module_17

Genes (71): ABI3, ACAP1, AIF1, ARHGAP25, BATF, BRI3, CCL5, CD2, CD48, CD8A, CLEC2B, CORO1A, CXCL13, CYTH4, CYTIP, DKK4, EIF5B, ERCC5, ERVMER34-1, EVI2B, FLT3LG, FOLR2, GIMAP4, GIMAP5, GPCPD1, GRAP, GYPC, GZMA, GZMB, GZMK, GZMM, HLA-E, HLA-F, HSD3B7, IFITM1, IGLL5, IL18BP, KCNA3, KIZ, LCP2, LEF1, LGALS2, LIMD2, MLKL, MMP2, MPEG1, MS4A6A, MYH7B, MYO1F, NCF4, NCOR2, NKD1, NKG7, NOTUM, PDCD1, PRF1, PRKCQ, PTPRCAP, QPCT, RGS1, RGS2, RUNX2, SBSPON, SH2D2A, SH3BGRL3, SIRPG, SLA, STX4, TFEB, TMC8, VAV1
Column: 12859_2019_2654_MOESM2_ESM.xlsx-module_UCEC-Module_19

Paper: PMC6367773 (part 1 of 3)
